Source: Rummagene, which extracts columns of genes from supplementary tables. Genes are given as human symbols even where the study used another organism, and not in the table's order.

Genes (39): SKI, RAB32, GLI3, GTF2E2, ZFYVE26, G3BP2, SNX9, MAP3K11, HPSE, LARS1, DOP1B, EZR, SGCE, SPNS2, PCLO, ADCK1, GEMIN5, CCAR1, MYADM, SCARB1, HSD17B4, NHSL3, KEAP1, FZD5, RAD54B, CHD2, GUCY1A2, AP3S1, CREBZF, NECTIN3, TP53, PITPNM1, LAMA1, VDAC1, SLC27A4, NADSYN1, RAB2A, STX3, PRKCI
Column: KONI_A_2371556_SM4827.xlsx-Supple_Table_S5-Unnamed_1

Genes (25): ZXDA, GEMIN5, HSPA6, SNX13, TOX2, NSUN2, DCPS, RECQL4, ADAR, ZC3HAV1, FBXO34, LIME1, TUBB2B, KIF4B, STAG2, ZNF445, PARS2, GPRIN2, LAMB1, FAM135A, KLHL13, METTL1, HSPH1, DNAAF5, SEMA3C
Column: KONI_A_2371556_SM4827.xlsx-Supple_Table_S6-Unnamed_1

Genes (20): DUSP10, WDR24, DRC8, CYP27A1, SIN3B, SLC2A6, ATG4B, SIAH1, PRSS23, ACO1, TP53, ALG14, ATAD3B, TECR, TEP1, ATP6AP1, STK39, EGFR, HYCC1, TADA2A
Column: KONI_A_2371556_SM4827.xlsx-Supple_Table_S7-Unnamed_1

Paper: PMC11216099
